Paper: PMC8804896
Gene lists read by software from the paper's tables and supplementary files (Rummagene). Names were converted to human gene symbols, whatever the organism studied; row order is not kept.

Column: noab208_suppl_supplementary_tables.xlsx-Supp_Table_1-Unnamed_4
Caption: deviations (SD) of the trait per-allele, and the corresponding standard error (SE) were recovered (**Supplementary Table 1**)  Click here for additional data file
Genes (15): ATM, CARMIL1, DCAF4, MOB1B, MPHOSPH6, NAF1, PARP1, POT1, PRRC2A, RFWD3, RTEL1, SENP7, TERF2, TERT, ZNF208

Column: noab208_suppl_supplementary_tables.xlsx-Supp_Table_6-Unnamed_2; noab208_suppl_supplementary_tables.xlsx-Supp_Table_7-Unnamed_3
Caption: deviations (SD) of the trait per-allele, and the corresponding standard error (SE) were recovered (**Supplementary Table 1**)  Click here for additional data file
Genes (14): ATM, CARMIL1, DCAF4, MOB1B, MPHOSPH6, NAF1, PARP1, POT1, PRRC2A, RFWD3, RTEL1, TERF2, TERT, ZNF208

Column: noab208_suppl_supplementary_tables.xlsx-Supp_Table_8-Unnamed_22
Caption: deviations (SD) of the trait per-allele, and the corresponding standard error (SE) were recovered (**Supplementary Table 1**)  Click here for additional data file
Genes (32): ACTRT3, AIF1, APOM, ATM, BAG6, CARMIL1, CSNK2B, DCAF4, GMEB2, GPR37, LRRC34, LY6G5B, LY6G6F, MOB1B, MPHOSPH6, MYNN, NAF1, NPAT, PARP1, POT1, PRRC2A, RFWD3, RTEL1, SENP7, STMN3, STN1, TERF2, TERT, TMED6, ZBTB46, ZFYVE1, ZNF257

Column: noab208_suppl_supplementary_tables.xlsx-Supp_Table_9-Unnamed_3
Caption: deviations (SD) of the trait per-allele, and the corresponding standard error (SE) were recovered (**Supplementary Table 1**)  Click here for additional data file
Genes (92): ACAT1, ACBD3, ACOT13, AGPAT1, ALDH5A1, ALKBH8, ATP6V1G2, BIRC7, BRD9, BTN2A1, BTN2A2, BTN3A1, BTN3A2, C20orf204, C6orf62, CALHM2, CARMIL1, CFAP58, COL17A1, COQ8A, CUL5, CWF19L2, DDX10, DIDO1, EEF1A2, EXOC3, FLOT1, GID8, GPR160, GSTO1, GTF2H4, H1-2, H2AC6, H2AC8, H2BC5, H3-3A, H3C7, H4C3, H4C5, H4C8, HELZ2, HLA-C, HLA-DRB1, HSPA1A, IER3, ITPRIP, KIAA0319, LBR, LIME1, LKAAEAR1, LST1, LTA, LY6G5C, MRGBP, MRPL36, NELFE, NEU1, NPAT, NT5C2, NTSR1, OGFR, OPRL1, PARP1, PBX2, PCGF6, PCMTD2, PDCD6, POGLUT3, PPDPF, PSEN2, PYCR2, RIPOR2, RNF5, SAMD10, SDHA, SEC62, SH3PXD2A, SLC17A3, SLC17A9, SLC35F2, SLK, SRP9, STMN3, STN1, TCEA2, TCFL5, TMEM63A, TPD52L2, TRIM38, UCKL1, ZDHHC11, ZGPAT

Column: noab208_suppl_supplementary_tables.xlsx-Supp_Table_10-Unnamed_1
Caption: deviations (SD) of the trait per-allele, and the corresponding standard error (SE) were recovered (**Supplementary Table 1**)  Click here for additional data file
Genes (75): AHRR, ALDH5A1, ALKBH8, ATM, BAG6, BIRC7, BRD9, BTN2A1, BTN2A2, BTN3A1, BTN3A2, BTN3A3, C4A, C6orf62, CALHM2, CCHCR1, CDC42BPA, CFAP43, CHRNA4, COL20A1, COQ8A, DDAH2, DIDO1, DXO, EXOC3, FLOT1, GSTO1, GSTO2, H1-2, H2BC5, H3-3A, H4C3, HLA-B, HLA-C, HLA-DRA, HLA-DRB1, HLA-DRB5, IER3, INA, LKAAEAR1, LY6G5B, LY6G5C, MICA, MICB, MIXL1, NKAIN4, NKD2, NOTCH4, NT5C2, OGFR, OPRL1, PCMTD2, PDCD6, POGLUT3, POT1, PRPF6, PSEN2, PSORS1C1, RGS19, RIPOR2, SAMD10, SKIC2, SLC35F2, SLC9A3, SLK, STMN3, STN1, TCFL5, TDP2, TMEM229A, TMEM63A, VARS2, VWA7, ZBTB46, ZDHHC11

Column: noab208_suppl_supplementary_tables.xlsx-Supp_Table_10-Unnamed_3
Caption: deviations (SD) of the trait per-allele, and the corresponding standard error (SE) were recovered (**Supplementary Table 1**)  Click here for additional data file
Genes (77): AHRR, ALDH5A1, ALKBH8, ATM, BAG6, BIRC7, BRD9, BTN2A1, BTN2A2, BTN3A1, BTN3A2, BTN3A3, C4A, C6orf62, CALHM2, CCHCR1, CDC42BPA, CFAP43, CHRNA4, COL20A1, COQ8A, DDAH2, DIDO1, DXO, EXOC3, FLOT1, GSTO1, GSTO2, H1-2, H2BC5, H3-3A, H3C6, H4C3, H4C6, HLA-B, HLA-C, HLA-DRA, HLA-DRB1, HLA-DRB5, IER3, INA, LKAAEAR1, LY6G5B, LY6G5C, MICA, MICB, MIXL1, NKAIN4, NKD2, NOTCH4, NT5C2, OGFR, OPRL1, PCMTD2, PDCD6, POGLUT3, POT1, PRPF6, PSEN2, PSORS1C1, RGS19, RIPOR2, SAMD10, SKIC2, SLC35F2, SLC9A3, SLK, STMN3, STN1, TCFL5, TDP2, TMEM229A, TMEM63A, VARS2, VWA7, ZBTB46, ZDHHC11

Column: noab208_suppl_supplementary_tables.xlsx-Supp_Table_11-Unnamed_3
Caption: deviations (SD) of the trait per-allele, and the corresponding standard error (SE) were recovered (**Supplementary Table 1**)  Click here for additional data file
Genes (191): ACAT1, ACOT13, ACTRT3, AGER, AGPAT1, AIF1, ALKBH8, APOM, ARFRP1, ATAT1, ATM, ATP5MK, ATP6V1G2, BAG6, BIRC7, BRD9, BTN2A2, BTN3A2, BTN3A3, BTNL2, C11orf65, C20orf204, C6orf136, C6orf15, C6orf62, CALHM1, CALHM2, CALHM3, CARMIL1, CCHCR1, CDC42BPA, CDSN, CEP72, CFAP43, CFAP58, CFB, CHRNA4, CLDN11, CLIC1, CLPTM1L, CNNM2, COL17A1, COL20A1, COL9A3, COQ8A, CUL5, CWF19L2, CYP21A2, DDAH2, DDR1, DDX10, DIDO1, DNAJC5, EEF1A2, EGFL8, EHMT2, ELMOD1, ENAH, EPHX1, EXOC3, EXPH5, FKBPL, FLOT1, GID8, GMEB2, GPANK1, GPR160, GPR37, GPSM3, GSTO2, H1-1, H2AC4, H2AC6, H2BC1, H2BC10, H2BC6, H2BC7, H2BC9, H3C1, H3C4, H3C6, H3C8, H4C3, HELZ2, HFE, HLA-B, HLA-C, HLA-DRA, HLA-DRB1, HLA-DRB5, HSPA1A, HSPA1L, IER3, INA, IRX4, ITPKB, ITPRIP, KCNQ2, KIAA0319, LBR, LEFTY2, LIME1, LPCAT1, LRRC34, LST1, LTA, LTB, LY6G5C, LY6G6C, LY6G6D, LY6G6F-LY6G6D, MCCD1, MDC1, MECOM, MICB, MIXL1, MPIG6B, MRGBP, MRPL36, MUC21, MUC22, MUCL3, MYT1, NCR3, NDUFS6, NELFE, NEURL1, NFKBIL1, NKAIN4, NKD2, NOTCH4, NPAT, NRM, NT5C2, NTSR1, OGFR, OPRL1, PARP1, PCMTD2, POT1, POU5F1, PPT2, PRPF6, PRRC2A, PSEN2, PSORS1C1, PSORS1C2, PTK6, PYCR2, RGS19, RIPOR2, RNF5, SAMD10, SCGN, SFTA2, SH3PXD2A, SLC12A7, SLC17A4, SLC17A9, SLC2A4RG, SLC35F2, SLC44A4, SLC6A18, SLC6A19, SLC6A3, SLC9A3, SLN, SRMS, STMN3, STN1, STUM, TCEA2, TCF19, TCFL5, TDP2, TERT, TMEM63A, TNFRSF6B, TNXB, TPPP, TRIM38, TSBP1, UCKL1, VARS2, VWA7, YTHDF1, ZBTB46, ZDHHC11, ZDHHC11B, ZGPAT, ZNF512B
